Paper: PMC5217755
Gene lists read by software from the paper's tables and supplementary files (Rummagene). Names were converted to human gene symbols, whatever the organism studied; row order is not kept.

Column: v1.xml-Table_4-Gene_symbol
Genes (5): CCL11, FCER1G, HLA-DRA, IL5, IL9
